Paper: PMC3201812
Gene lists read by software from the paper's tables and supplementary files (Rummagene). Names were converted to human gene symbols, whatever the organism studied; row order is not kept.

Column: v1.xml-Table_2-Annotated_Gene
Genes (12): CDC42, NPM1, CEP170, IDH1, FREM2, BABAM1, ANKRD26, LTA4H, NRAS, PCDHA6, IMPG2, SRRM1
